Paper: PMC13814554 (part 2 of 4)
Gene lists read by software from the paper's tables and supplementary files (Rummagene). Names were converted to human gene symbols, whatever the organism studied; row order is not kept.

Column: mmc6.xlsx-A6912_Partition_2_GAM-gene_short_name; mmc6.xlsx-A6912_Partition_2_GAM-gene_id
Genes (2315): AAK1, AAMDC, AASDHPPT, ABCC1, ABCC8, ABCF1, ABCG1, ABHD17A, ABLIM1, ACACA, ACADVL, ACAP2, ACBD3, ACBD6, ACE, ACIN1, ACSF2, ACSL3, ACTA2, ACTG2, ACTL10, ACTN1, ACTR2, ADAM10, ADAM12, ADAMTS16, ADAMTS17, ADAMTS19, ADAMTS9, ADAR, ADCYAP1, ADD3, ADH5, ADI1, ADNP, ADRA2A, ADRA2C, AFF1, AFF4, AFG3L2, AGFG1, AGL, AGO2, AGPAT5, AGPS, AHCTF1, AHCYL1, AHNAK, AK3, AKAP1, AKAP11, AKAP12, AKAP17A, AKAP8L, AKIRIN1, AKIRIN2, AKR1C3, AKR7A2, AKT3, ALCAM, ALDH1A3, ALDH2, ALDH8A1, ALG2, ALYREF, AMD1, AMER1, ANKLE2, ANKRD11, ANKRD12, ANKRD13B, ANKRD17, ANKRD18A, ANKRD18B, ANKRD31, ANKRD36C, ANKRD50, ANKRD62, ANO6, ANP32A, ANP32B, ANTKMT, ANTXR2, ANXA4, ANXA5, AOC2, AOPEP, AP1G1, AP1S2, AP2A2, AP2B1, AP3D1, AP4E1, APC, APLP1, APLP2, APP, APPBP2, APPL1, APRT, ARCN1, ARF6, ARFGEF1, ARFGEF2, ARGLU1, ARHGAP10, ARHGAP26, ARHGAP36, ARHGAP42, ARHGAP5, ARID1B, ARID4B, ARIH2, ARL1, ARL17B, ARL4D, ARL6IP4, ARL6IP5, ARPC2, ARPC3, ARPC5L, ARRDC4, ARSG, ASAH1, ASAP1, ASCC3, ASCL1, ASH1L, ASPM, ASPSCR1, ASS1, ASTN2, ASXL1, ASXL3, ATAD2, ATAD5, ATE1, ATF7IP2, ATG3, ATMIN, ATOX1, ATP1A1, ATP1B1, ATP1B3, ATP2A2, ATP2B1, ATP2C1, ATP5F1D, ATP5F1E, ATP5IF1, ATP5MC1, ATP5MC3, ATP5ME, ATP5PD, ATP5PF, ATP6AP2, ATP6V0A1, ATP6V0C, ATP6V0E1, ATP6V1C2, ATP6V1G1, ATP7A, ATP8A1, ATPAF1, ATRIP, ATRX, ATXN2, ATXN7L3, ATXN7L3B, AUH, AURKAIP1, AVEN, B2M, B3GALT2, B3GAT3, B3GLCT, B3GNT2, BACE2, BACH1, BAG1, BAG3, BASP1, BATF3, BAX, BAZ1B, BAZ2B, BBC3, BCHE, BCL11A, BCL2, BCL7A, BCL7C, BDH2, BDNF, BDP1, BECN1, BEND4, BEND7, BEX1, BEX2, BICD1, BIN1, BIRC6, BLMH, BLOC1S4, BLOC1S6, BLTP1, BLTP2, BLVRB, BMP1, BMP7, BMS1, BOC, BOD1, BOD1L1, BOLA3, BOP1, BPTF, BRCA1, BRD1, BRD4, BRD7, BRD8, BRD9, BRI3, BRSK2, BRWD1, BRWD3, BTBD1, BTBD7, BTG1, BTG3, BTRC, BZW1, C11orf87, C11orf96, C12orf57, C12orf75, C15orf61, C17orf75, C18orf32, C19orf53, C19orf81, C1D, C1QBP, C1QL1, C1QL3, C1orf122, C1orf35, C20orf204, C21orf91, C22orf39, C2CD5, C3orf52, C5orf24, C6orf132, C6orf141, C7, CACNA2D1, CACYBP, CADM3, CALCOCO2, CALD1, CALM1, CALR, CALY, CAMK4, CAMSAP2, CAND1, CANX, CAPN7, CAPNS1, CAPRIN1, CARMIL2, CARNMT1, CARS2, CASP7, CAST, CATSPERZ, CBL, CBR1, CBX1, CBX3, CCAR1, CCDC102A, CCDC110, CCDC112, CCDC137, CCDC43, CCDC47, CCDC50, CCDC6, CCDC69, CCDC74B, CCDC80, CCDC85B, CCND3, CCNI, CCNL1, CCNL2, CCNQ, CCPG1, CCSER2, CD164, CD2AP, CD46, CD47, CD63, CD81, CD9, CDC25B, CDC26, CDC27, CDC34, CDC42, CDC42BPB, CDC42EP3, CDC50A, CDC5L, CDH11, CDH18, CDH2, CDH22, CDH24, CDIPT, CDK12, CDK5R2, CDK6, CDKN1B, CDON, CDV3, CEBPA, CEBPB, CEBPD, CEBPZOS, CEL, CELF2, CENPB, CENPF, CENPV, CENPX, CEP170, CEP290, CEP350, CERK, CERS1, CERS6, CERT1, CES3, CFAP68, CFAP70, CFAP97, CGGBP1, CHAMP1, CHCHD1, CHCHD10, CHD1, CHD3, CHD4, CHD6, CHD7, CHD8, CHD9, CHGA, CHIC2, CHKA, CHM, CHML, CHMP4B, CHODL, CHORDC1, CHPT1, CHRM1, CHRM2, CHRNA10, CHRNA3, CHRNA5, CHST11, CHST9, CHSY1, CIAO1, CIB1, CIB2, CIMAP3, CISD3, CKAP4, CKAP5, CKB, CLINT1, CLPB, CLPTM1L, CLSTN2, CLTA, CLTB, CLTC, CLU, CMBL, CMC1, CMTM8, CNFN, CNIH4, CNN3, CNOT11, CNOT6, CNTN1, CNTNAP1, COA4, COA5, COA6, COBLL1, COIL, COL14A1, COL1A1, COL1A2, COL3A1, COL6A6, COL9A1, COLEC11, COMMD1, COMMD2, COMTD1, COPA, COPB1, COPB2, COPRS, COPS9, COX14, COX17, COX20, COX5A, COX5B, COX6C, COX7B, COXFA4, CPD, CPE, CPEB2, CPEB4, CPVL, CPXM1, CRABP1, CRACD, CRACDL, CRB1, CREG1, CRELD2, CRH, CRISPLD1, CRMP1, CRNKL1, CRTAP, CRYGS, CSAD, CSGALNACT1, CSNK1D, CSNK1E, CSNK1G2, CSNK1G3, CSPG4, CST3, CSTB, CTBP2, CTCF, CTDNEP1, CTDSPL, CTNNAL1, CTSC, CTSF, CTSH, CTSV, CTU1, CTXN1, CUL3, CUL4A, CUL5, CXCL12, CYB5A, CYBA, CYC1, CYGB, CYP7B1, D2HGDH, DACT1, DAD1, DALRD3, DAZAP1, DBI, DBP, DCAF13, DCAF7, DCBLD2, DCP2, DCTN4, DDC, DDIT4, DDR2, DDT, DDX1, DDX10, DDX17, DDX21, DDX24, DDX27, DDX3X, DDX42, DDX5, DDX52, DDX6, DEAF1, DEGS1, DEK, DENR, DESI2, DEXI, DHRS7, DHRSX, DHX36, DHX40, DHX8, DHX9, DICER1, DIPK1B, DIPK2A, DKK1, DKK3, DLC1, DLG1, DLK1, DLL3, DMPK, DMXL2, DNAAF2, DNAJA1, DNAJA2, DNAJB14, DNAJC1, DNAJC10, DNAJC13, DNAJC19, DNAJC21, DNPH1, DNTTIP2, DOCK1, DOHH, DOK4, DPM3, DPY19L1, DRAM1, DRC2, DRC5, DRGX, DST, DTX3L, DUS1L, DUSP1, DUSP19, DUT, DVL3, DYNC1H1, DYNC1I2, DYNC1LI1, DYNC1LI2, DYNLL1, DYNLL2, DYNLRB1, DZIP1, E2F3, E2F5, EBPL, ECI1, ECI2, EDC4, EDEM3, EDNRA, EEA1, EEF1A2, EEF1B2, EFR3A, EGFR, EID1, EID2, EIF1AX, EIF2AK1, EIF2AK2, EIF2AK3, EIF2AK4, EIF3A, EIF3B, EIF3J, EIF3K, EIF4A3, EIF4E2, EIF4G1, EIF4G3, EIF5, EIF5A, EIF5B, ELAVL1, ELAVL2, ELK3, ELMOD2, ELOB, EMC6, EMC7, EMC8, EMILIN1, EML4, EML5, EML6, EMP2, EMP3, EN1, ENAH, ENDOD1, ENDOG, ENHO, ENOSF1, ENSA, ENTR1, ENTREP1, ENY2, EPC2, EPDR1, EPHA7, EPN1, EPN2, ERBIN, ERC1, ERCC6, ERCC6L2, ERGIC2, ERICH5, ERLEC1, ERP29, ESCO1, ETAA1, ETFB, EVI5, EVL, EXOSC6, EZH2, EZR, F2R, FAAP20, FABP5, FADD, FAF2, FAM107B, FAM120A, FAM120AOS, FAM162A, FAM162B, FAM167A, FAM168A, FAM171A2, FAM174C, FAM181B, FAM199X, FAM222A, FAM43A, FAM50A, FAM89A, FAM89B, FAM91A1, FAR1, FARP1, FASN, FAT1, FAU, FBLN1, FBP1, FBXL15, FBXO15, FBXO22, FBXO9, FBXW11, FBXW7, FCGRT, FDX1, FDXR, FERMT2, FEV, FGF2, FGF20, FGFBP2, FGFR1, FHL1, FJX1, FKBP2, FKBP4, FLNA, FLRT3, FMR1, FN1, FNBP4, FNDC3A, FNDC3B, FNDC5, FNIP2, FNTA, FOS, FOXK2, FOXN3, FOXO3, FRAT1, FRMD4B, FRMD6, FSCN1, FSTL1, FTH1, FTL, FTSJ3, FUT8, FUT9, FXR1, FYN, FZD2, FZD4, G3BP2, GABARAP, GABARAPL2, GABRB3, GADD45A, GADD45G, GADD45GIP1, GAL, GALK1, GALM, GALNT1, GALNT13, GAMT, GAR1, GAS6, GATA2, GATA3, GATM, GCC2, GCSH, GET4, GFER, GFPT1, GID4, GIPC1, GLCE, GLG1, GLI2, GLO1, GLRX, GLRX2, GLRX5, GLS, GLT8D1, GLUD1, GMDS, GMPS, GNA12, GNAI2, GNAL, GNAS, GNB1, GNB4, GNG11, GNG12, GNG4, GNG5, GNG8, GNL3L, GNPDA1, GNPTG, GNS, GOLGA1, GOLGA4, GOLGA8A, GOLGB1, GOLIM4, GOLM1, GOPC, GOSR1, GP1BA, GPAM, GPM6A, GPR155, GPR158, GPR75, GPRIN3, GRB2, GRIK5, GRK3, GRM7, GRN, GRSF1, GSE1, GSK3A, GSK3B, GSPT1, GSR, GSTP1, GSTT2B, GTF2A2, GTF2I, GTF3A, GTF3C1, GTF3C4, GTPBP6, GUCA1A, GUK1, H1-10, H1-2, H1-3, H1-4, H1-5, H2AC14, H2AC19, H2AX, H2AZ1, H2AZ2, H2BC17, H3-3A, H4C13, H4C2, H4C8, HACD1, HACD3, HADHB, HAGH, HAMP, HAND1, HAND2, HASPIN, HBA1, HBA2, HBB, HDGF, HDGFL2, HDHD5, HEBP1, HEBP2, HECTD1, HECTD4, HELB, HELZ, HERC2, HERC6, HES1, HES6, HEXB, HEXD, HHEX, HIF1A, HINT2, HLA-B, HLA-C, HLTF, HMG20B, HMGA1, HMGCR, HMGN1, HMGN3, HMGN5, HMGXB3, HMX1, HNMT, HNRNPA2B1, HNRNPA3, HNRNPAB, HNRNPD, HNRNPH3, HNRNPL, HNRNPM, HNRNPU, HOXD1, HOXD10, HOXD11, HP1BP3, HPCAL1, HPS6, HRAS, HS3ST3A1, HS3ST5, HSD17B1, HSF1, HSP90AA1, HSP90AB1, HSP90B1, HSPA1A, HSPA1B, HSPA4, HSPA5, HSPB1, HSPD1, HSPE1, HSPH1, HTATSF1, HUWE1, HYAL2, IARS2, IBTK, ICE1, ID1, ID2, ID3, IER2, IER5L, IFI16, IFI27L2, IFI30, IFIT1, IFITM3, IFNGR2, IFRD2, IGF2BP2, IGF2BP3, IGF2R, IGFBP2, IGFBP5, IGFBPL1, IK, IL11, IL11RA, IL13RA1, IL18BP, IL6ST, IMP3, INA, INO80, IPO7, IPO9, IQGAP1, IRAK3, IRF6, IRS2, ISCU, ITGA1, ITGA9, ITGB1, ITM2B, ITPR1, ITPR2, ITPRIPL2, IWS1, JAK1, JDP2, JMJD1C, JMJD6, JMJD8, JOSD1, JPT1, JTB, JUN, JUNB, JUND, KANSL1, KANSL1L, KAT6A, KAT6B, KCMF1, KCNH2, KCNH6, KCNIP4, KCNMA1, KCNN3, KCNT2, KCTD12, KCTD20, KDELR2, KDM1A, KDM3B, KDM5A, KDM5B, KDM6B, KHDRBS1, KHDRBS3, KHSRP, KIAA0232, KIAA0586, KIAA1217, KIAA1586, KIDINS220, KIF21A, KIF2A, KIF5B, KIF5C, KIFBP, KIRREL2, KITLG, KLC1, KLF13, KLF3, KLHDC2, KLHL11, KLHL23, KLHL32, KLHL34, KLHL42, KMT2A, KMT2B, KMT2C, KMT5B, KPNA3, KPNA4, KRAS, KRR1, KRT10, KRT15, KRT16, KTN1, LAGE3, LAMA4, LAMB2, LAMC1, LAMP1, LAMP2, LAPTM4A, LAPTM4B, LARGE2, LARP4, LARP6, LARS1, LBX2, LCORL, LDB1, LDLRAD4, LENG8, LEO1, LEPROT, LGALS1, LGALS3BP, LHFPL2, LHX4, LIAT1, LIFR, LIG4, LIMA1, LIMCH1, LIMD2, LIMS1, LIN28B, LLPH, LMAN1, LMNA, LMNB1, LMNTD1, LMO4, LNPEP, LNPK, LONRF2, LPAR3, LPGAT1, LRP10, LRP3, LRPAP1, LRPPRC, LRRC14, LRRFIP1, LRRFIP2, LSM12, LUC7L, LUC7L3, LYN, LYRM2, LYSMD2, LZTS1, MAB21L1, MACF1, MACROH2A1, MADCAM1, MAF1, MAFG, MAGI3, MAGOH, MAGT1, MALSU1, MAML3, MAN1A1, MAN1A2, MAOA, MAP1LC3A, MAP1LC3B, MAP1LC3B2, MAP2, MAP2K2, MAP2K4, MAP2K6, MAP3K1, MAP3K2, MAP4K4, MAP4K5, MAP9, MAPK8IP1, MAPK9, MAPKAPK2, MAPKAPK5, MARCHF5, MARCHF9, MARCKS, MARCKSL1, MAT2A, MAZ, MBD2, MBNL1, MBNL2, MBTD1, MBTPS1, MCAT, MCC, MCM4, MCMDC2, MCRIP2, MCUR1, MDGA1, MDM2, ME1, ME2, ME3, MECOM, MED1, MED13, MED13L, MED14, MEF2A, MEIS3, MESD, METRN, METTL23, METTL26, METTL2A, METTL9, MFAP1, MFSD12, MGAT4B, MGST3, MIA3, MIB1, MICOS13, MICU1, MICU2, MICU3, MIDN, MIER3, MIGA1, MIMS2, MINAR1, MIS18BP1, MKI67, MKRN3, MLEC, MLLT6, MMD, MMP24OS, MMP9, MNAT1, MOGS, MORN2, MOSMO, MPHOSPH10, MPPED2, MPST, MPZL1, MRAP2, MROH6, MRPL12, MRPL17, MRPL19, MRPL20, MRPL23, MRPL27, MRPL33, MRPL34, MRPL36, MRPL4, MRPL40, MRPL41, MRPL52, MRPL54, MRPL57, MRPS10, MRPS23, MRPS26, MRPS31, MRPS34, MRPS7, MRTFB, MSANTD3, MSC, MSH3, MSH6, MSI2, MSL1, MSRB2, MT-ATP6, MT-ATP8, MT-CO2, MT-ND3, MT-ND4L, MT-ND5, MT1X, MT2A, MTA1, MTAP, MTCH1, MTDH, MTLN, MTMR11, MTMR4, MTPN, MTR, MTRFR, MTX3, MXD4, MXI1, MXRA7, MYCBP2, MYCN, MYDGF, MYEF2, MYH10, MYH15, MYH9, MYL12A, MYL12B, MYO1B, MYO6, MYSM1, MZT2A, MZT2B, N4BP1, N4BP2, N4BP2L2, NACA, NAGLU, NAGPA, NAP1L4, NARS1, NASP, NAT14, NCAM1, NCBP2AS2, NCBP3, NCK2, NCOA7, NCOR1, NCS1, NDFIP1, NDUFA1, NDUFA12, NDUFA2, NDUFA3, NDUFA6, NDUFAB1, NDUFAF3, NDUFAF4, NDUFAF8, NDUFB1, NDUFB10, NDUFB11, NDUFB2, NDUFB3, NDUFB4, NDUFC1, NDUFS1, NDUFS5, NDUFS6, NDUFV2, NEBL, NECTIN3, NEDD4, NEFH, NELL2, NEMF, NENF, NETO2, NF1, NFAT5, NFE2L1, NFE2L2, NFIA, NFIC, NFKBIE, NHERF1, NHERF2, NHLRC1, NICOL1, NIFK, NIPA2, NIPBL, NIPSNAP2, NKAP, NKTR, NKX6-1, NLK, NLN, NLRP1, NME3, NME4, NMT1, NMU, NOA1, NOC3L, NOL11, NOL7, NOL8, NOM1, NOP53, NOP56, NOPCHAP1, NOVA1, NPB, NPC2, NPDC1, NPEPPS, NPLOC4, NPTN, NPTX2, NPW, NPY, NQO1, NR0B2, NR2F2, NR2F6, NRDC, NRIP1, NRN1, NSA2, NSD1, NSD3, NSMCE3, NSMCE4A, NSRP1, NT5C, NT5C3B, NT5DC2, NTAN1, NTRK1, NUCB2, NUCKS1, NUCLEOLIN, NUDCD3, NUDT5, NUFIP2, NXT1, OAS1, ODC1, ODF2L, OGFOD3, OLFM1, OSBPL1A, OSBPL8, OSGIN1, OST4, OSTC, OSTF1, OTULIN, OXLD1, P3H4, P4HB, P4HTM, PA2G4, PABPC4, PAFAH1B1, PAH, PAIP1, PAK1IP1, PAK2, PALB2, PALMD, PANK3, PANO1, PAPSS2, PAQR8, PARG, PARK7, PARP14, PARP4, PARP9, PAXBP1, PAXX, PBRM1, PBXIP1, PCBP1, PCBP2, PCDH15, PCDH18, PCDHA11, PCDHA7, PCDHAC2, PCDHB11, PCDHGA12, PCDHGA4, PCDHGA9, PCDHGB5, PCDHGB7, PCM1, PCMTD1, PCOLCE2, PCSK1N, PCYOX1L, PCYT2, PDCD10, PDCD11, PDCD2, PDCD6, PDCD7, PDE3A, PDE4B, PDIA3, PDIA6, PDLIM3, PDLIM4, PDS5A, PDSS1, PDXK, PDXP, PEAK1, PEX6, PFDN5, PFN1, PGLS, PGP, PGRMC1, PGRMC2, PHACTR4, PHB1, PHF14, PHF19, PHF20L1, PHF3, PHF6, PHLDA2, PHLDA3, PHOX2A, PHOX2B, PHPT1, PIGX, PIK3C2A, PIK3R1, PITPNA, PITPNB, PJA2, PKDCC, PKIA, PKIB, PKN2, PKP2, PLCB1, PLCB4, PLCD3, PLCD4, PLCG2, PLCXD3, PLEKHA3, PLEKHA4, PLEKHH3, PLEKHM1, PLEKHO1, PLIN3, PLOD2, PLPP6, PLPPR4, PLPPR5, PLSCR1, PLXNA4, PLXNC1, PMAIP1, PMEPA1, PMM2, PMP22, PNISR, PNMA1, PNO1, PNP, PNPT1, PNRC1, PODN, PODNL1, PODXL2, POLDIP2, POLR1A, POLR1F, POLR2B, POLR2L, POP5, PPFIA1, PPFIBP1, PPFIBP2, PPIA, PPIB, PPID, PPIF, PPM1D, PPM1G, PPP1CC, PPP1R10, PPP1R12A, PPP1R14B, PPP2CA, PPP2R2D, PPP2R3B, PPP2R5A, PPP2R5E, PPP3R1, PPP4R2, PPP4R3A, PPP6R2, PRAF2, PRDM8, PRDX1, PRDX4, PRELID1, PREPL, PRKACB, PRKCA, PRKCQ, PRKDC, PROCR, PROM1, PROS1, PROX1, PRP4K, PRPF40A, PRPF8, PRPH, PRPSAP1, PRR14L, PRR5, PRR7, PRRC2B, PRRC2C, PRRG3, PRSS36, PRUNE2, PSD, PSIP1, PSMA3, PSMA5, PSMB2, PSMB3, PSMB6, PSMB8, PSMC5, PSMD1, PSMD11, PSMD12, PSMD3, PSMD7, PSME2, PSPC1, PTAR1, PTBP1, PTBP3, PTCD3, PTCH1, PTCHD4, PTDSS2, PTEN, PTGES2, PTK7, PTMS, PTOV1, PTP4A1, PTP4A2, PTPN11, PTPN13, PTPRA, PTRH1, PTRH2, PTTG1IP, PUM3, PURA, PWWP2A, PXDC1, PXDN, PXMP2, PYURF, QPRT, QSER1, R3HDM1, RAB11FIP3, RAB12, RAB13, RAB14, RAB21, RAB26, RAB29, RAB2A, RAB30, RAB34, RAB4A, RAB5IF, RABAC1, RABEP1, RABGAP1, RABL6, RAC1, RAD23B, RAD50, RALBP1, RALGAPA1, RALGDS, RALGPS2, RALY, RANBP1, RANBP6, RAP1B, RAP2A, RAPGEF5, RASSF8, RB1, RB1CC1, RBBP4, RBBP6, RBFA, RBIS, RBM12B, RBM17, RBM20, RBM26, RBM42, RBM5, RBM6, RBMS2, RBP1, RBPMS, RBX1, RCN1, RCN2, RCOR1, RDH14, RDX, REEP2, REEP3, REP15, REPIN1, REPS2, RERE, RERG, REST, RET, RETREG1, REV3L, REX1BD, REXO2, REXO4, RFC1, RFK, RFNG, RHEB, RHOA, RHOB, RHOBTB3, RHOQ, RHPN1, RIF1, RIMBP2, RIMKLB, RIMS3, RNASEH2B, RND3, RNF10, RNF11, RNF115, RNF126, RNF130, RNF145, RNF187, RNF19A, RNF213, RNMT, RNPEPL1, RO60, ROCK1, ROCK2, ROMO1, RP9, RPAP3, RPH3A, RPL11, RPL13, RPL19, RPL22, RPL22L1, RPL23, RPL24, RPL28, RPL30, RPL36AL, RPL37, RPL7A, RPN2, RPP25, RPP38, RPS21, RPS23, RPS24, RPS26, RPS27L, RPS28, RPS6KA4, RPS6KB1, RRAGA, RRAGD, RRBP1, RREB1, RRP15, RRP1B, RRP36, RSAD1, RSF1, RSL1D1, RTF1, RTN4, RUVBL1, RWDD3, RYBP, RYK, S100A10, S100A11, S100A4, S100A6, S100B, SAC3D1, SACM1L, SAMD1, SAMD11, SAMD13, SAP30, SAP30L, SAR1B, SARAF, SATB1, SAV1, SCAF11, SCAND1, SCARA3, SCARB2, SCG2, SCHIP1, SCN2B, SCN3B, SCOC, SCPEP1, SCRN1, SCUBE1, SDAD1, SDC2, SDF2, SDF2L1, SDF4, SDHAF1, SDHD, SEC11C, SEC14L1, SEC31A, SEC61B, SEC62, SECISBP2L, SELENOK, SELENOS, SELENOW, SEMA6A, SENP6, SEPHS2, SEPTIN10, SEPTIN11, SEPTIN7, SERBP1, SERF2, SERINC1, SERINC5, SERP1, SERPINF1, SESN1, SET, SETD2, SETD5, SETX, SEZ6L2, SF3B1, SFPQ, SFRP1, SFSWAP, SH3BGRL, SH3BP5, SH3GLB1, SH3GLB2, SHARPIN, SHD, SHF, SHOC2, SHROOM3, SIGMAR1, SIL1, SIN3B, SIRT1, SIRT7, SKIC3, SKP1, SLAIN2, SLBP, SLC10A4, SLC18A2, SLC1A3, SLC1A5, SLC20A1, SLC25A16, SLC25A24, SLC25A29, SLC25A3, SLC25A33, SLC25A36, SLC25A39, SLC29A4, SLC2A10, SLC2A4RG, SLC30A5, SLC33A2, SLC35E4, SLC35F3, SLC38A10, SLC38A2, SLC39A10, SLC39A3, SLC44A3, SLC4A7, SLC7A2, SLC7A7, SLC8A1, SLC8A2, SLCO3A1, SLIT3, SLK, SLX9, SMAD5, SMAD6, SMAD7, SMAD9, SMAP1, SMARCA1, SMARCA4, SMARCA5, SMARCAD1, SMARCB1, SMARCC1, SMARCD1, SMARCD2, SMARCE1, SMC4, SMCHD1, SMCO4, SMIM10, SMIM10L1, SMNDC1, SMPDL3B, SMURF2, SMYD3, SNAP23, SNF8, SNRNP200, SNRNP70, SNRPD3, SNRPF, SNTA1, SNX10, SNX3, SOCS2, SOCS4, SON, SORCS1, SORD, SOS1, SOS2, SOX18, SOX2, SOX4, SPAG9, SPARC, SPART, SPATC1L, SPCS1, SPCS3, SPDYE1, SPEN, SPG21, SPG7, SPIRE1, SPPL2A, SPRY2, SPRY4, SPTAN1, SQSTM1, SRA1, SRD5A1, SRM, SRP14, SRP54, SRP68, SRPRA, SRRD, SRRM1, SRRM2, SRSF2, SRSF4, SRSF5, SRSF8, SRSF9, SSB, SSBP3, SSBP4, SSH2, SSNA1, SSR3, SSR4, SSTR2, SSU72, ST13, ST3GAL6, STAG2, STARD7, STAT1, STAT3, STK11, STK17A, STK26, STK3, STRBP, STT3B, STUB1, STX17, STX2, STXBP4, STXBP5, STXBP6, SUB1, SUCO, SUDS3, SUGP2, SULT1C4, SUMO2, SUPT16H, SUPT6H, SURF1, SURF6, SUSD5, SUZ12, SV2B, SV2C, SVIL, SYCP2L, SYN2, SYNCRIP, SYNE1, SYNE2, SYNM, SYNRG, SYT1, SYT10, SYT4, SYT7, SYT9, TACO1, TAF10, TAF15, TAF8, TAOK1, TAPT1, TARS1, TARS3, TASOR2, TAX1BP1, TBC1D20, TBCC, TBL1XR1, TBX3, TCAF1, TCEA1, TCEA2, TCEAL3, TCEAL4, TCEAL9, TCF12, TCF4, TEAD1, TEC, TEFM, TENM3, TERF2IP, TESC, TET2, TEX15, TFAM, TFDP1, TFDP2, TFG, TFRC, TGFB1, TGIF1, THAP11, THAP12, THOC2, THSD7A, THSD7B, TIA1, TIGAR, TIGD5, TIMM29, TIMM8B, TIMMDC1, TIMP1, TIMP2, TIMP3, TJP1, TK2, TLCD1, TLCD4, TLCD4-RWDD3, TLE2, TLE4, TLE5, TLK2, TLN1, TLN2, TLX2, TM6SF1, TM6SF2, TM7SF2, TM7SF3, TM9SF3, TMA7, TMBIM6, TMCC3, TMCO4, TMED10, TMED7, TMEFF1, TMEM108, TMEM117, TMEM123, TMEM131, TMEM132A, TMEM141, TMEM14B, TMEM14C, TMEM151B, TMEM158, TMEM160, TMEM165, TMEM183A, TMEM203, TMEM205, TMEM238, TMEM245, TMEM250, TMEM259, TMEM263, TMEM268, TMEM35A, TMEM41B, TMEM50A, TMEM52, TMEM98, TMIGD2, TMOD1, TMOD3, TMPO, TMT1A, TMUB1, TMX4, TNFRSF10A, TNFRSF1A, TNFRSF21, TNIK, TNKS, TNRC6A, TNRC6B, TNRC6C, TOMM20, TOMM40, TOP1, TOP2A, TOP2B, TOPBP1, TP53BP2, TP53I13, TP53RK, TPBG, TPGS1, TPM1, TPM3, TPM4, TPR, TPT1, TPX2, TRAF4, TRAP1, TRAPPC10, TRAPPC12, TRIM24, TRIM25, TRIM28, TRIM37, TRIM44, TRIM65, TRIO, TRIP11, TRIP12, TRIR, TRMT10C, TRPA1, TRPM7, TSEN34, TSHZ1, TSLIG2, TSLIG3C, TSPAN18, TSPAN3, TSPO, TSPYL4, TSR3, TST, TTC1, TTC19, TTC3, TTC36, TTC4, TTC9B, TTL, TUBGCP2, TULP4, TUSC2, TUSC3, TUT4, TWIST1, TXNDC12, TXNDC17, TXNIP, TXNL4A, TXNRD1, TYMS, U2SURP, UACA, UBA2, UBAC1, UBAP2, UBAP2L, UBE2B, UBE2D1, UBE2D2, UBE2E3, UBE2G2, UBE2K, UBE2M, UBE2Q1, UBE2R2, UBE2S, UBE2V1, UBE2Z, UBE3A, UBFD1, UBL3, UBL5, UBN1, UBQLN1, UBR2, UBR5, UBTD2, UBTF, UBXN4, UCHL1, UCHL5, UGGT1, UGGT2, UGT3A2, UNC13B, UNC5B, UNC80, UPF2, UQCC2, UQCR10, UQCRFS1, UQCRH, URI1, UROS, USP12, USP14, USP15, USP28, USP32, USP33, USP34, USP47, USP48, USP49, USP7, UTP6, UTRN, UVRAG, VAMP5, VANGL1, VAPA, VAPB, VCAN, VCP, VEGFA, VEGFB, VEGFD, VEZF1, VGF, VIM, VIP, VMP1, VPS13C, VPS25, VPS4A, VPS51, VSNL1, VWA1, WAC, WAPL, WASF1, WASHC3, WDR12, WDR43, WDR82, WDR83OS, WIPI1, WIPI2, WLS, WNK1, WRN, XBP1, XPA, XPO1, XRCC5, XRN1, XRN2, XXYLT1, YBX1, YDJC, YIPF4, YIPF5, YME1L1, YPEL3, YRDC, YTHDC1, YTHDC2, YTHDF1, YWHAB, YWHAH, YY1, ZBED3, ZBTB1, ZBTB12, ZBTB18, ZBTB20, ZBTB7A, ZBTB7C, ZC3H13, ZC3H7A, ZC3H8, ZCCHC24, ZCCHC3, ZDHHC2, ZDHHC24, ZDHHC5, ZEB1, ZFAND3, ZFAND5, ZFHX3, ZFP36L1, ZFP36L2, ZFPM1, ZFPM2, ZFYVE16, ZFYVE9, ZMAT3, ZMIZ1, ZMYM2, ZMYM4, ZMYND19, ZNF195, ZNF214, ZNF217, ZNF219, ZNF24, ZNF254, ZNF260, ZNF292, ZNF322, ZNF326, ZNF385A, ZNF407, ZNF428, ZNF444, ZNF503, ZNF507, ZNF511, ZNF579, ZNF580, ZNF609, ZNF638, ZNF644, ZNF652, ZNF660, ZNF675, ZNF704, ZNF708, ZNF711, ZNF737, ZNF775, ZNF780A, ZNF787, ZNF805, ZNF852, ZNRF1, ZRANB2, ZSWIM6

Column: mmc6.xlsx-A7674_Partition_1_GAM-gene_short_name; mmc6.xlsx-A7674_Partition_1_GAM-gene_id
Genes (244): A2M, ACVR2B, ADAMTS1, ADIRF, AKAP12, AKAP9, ALCAM, ANKRD11, ANKRD12, APP, ARGLU1, ARID1B, ARL4C, ASCL1, ATF3, ATF5, ATP1A1, ATP1B1, ATP6V0B, ATRX, B2M, BCLAF1, BPTF, BSG, BTG1, C11orf96, CADM1, CADPS, CALR, CANX, CARTPT, CCDC88A, CCND1, CCNL1, CD2, CD3D, CD63, CD7, CD74, CD81, CD9, CDK6, CDKN1C, CGA, CHGA, CHGB, CHRNA3, CLU, CNTN1, CPE, CPT1C, CREBRF, CRH, CYB561, DBH, DDIT3, DDX17, DDX5, DKK1, DLK1, DNAJB1, DST, DUSP1, DYNC1H1, EFNB2, EGR1, EIF1, EMC10, EMP3, EZR, FOS, FOSB, FUS, FZD5, GADD45B, GAL, GATA2, GATA3, GLCCI1, GLG1, GNLY, GOLGA4, GOLGB1, GPR22, GRIA2, H3-3B, HACD3, HAND2, HLA-A, HLA-B, HLA-C, HLA-E, HNRNPU, HSD17B12, HSP90AA1, HSP90B1, HSPA1A, HSPA5, HSPB1, IDS, IER2, IGFBP5, IGFBP7, INSM2, IRS2, ISL1, ITGB1, JUN, JUNB, JUND, KANSL1, KCNJ6, KIF5C, KLF6, KLF7, KMT2A, KTN1, LMNA, LRRC4B, LRRN3, LUC7L3, MACF1, MAP1B, MARCHF6, MDK, MDM4, MEIS2, MGAT4C, MGP, MT-ATP6, MT-CO1, MT-CO2, MT-CO3, MT-CYB, MT-ND1, MT-ND2, MT-ND3, MT-ND4, MT-ND4L, MT-ND5, MT1E, MT1G, MT1X, MT2A, MTDH, MYADM, N4BP2L2, NBEA, NCAM1, NFKBIA, NKTR, NPY, NR4A1, NRP1, NUP62, ONECUT2, PCDH17, PCSK1N, PCSK2, PCSK7, PDIA3, PDIA6, PENK, PHOX2B, PLD3, PMEPA1, PMP22, PNISR, PNKP, PNN, PPIB, PRRC2C, PRUNE2, PSMB9, PTPRC, RAMP1, RBM25, RBM39, RGS5, RHOB, RPL10, RPN2, RSRP1, RTN1, RTN4, S100A10, S100A4, S100A6, SARAF, SCAF11, SCG2, SCG3, SCN3B, SEC63, SELENOS, SERINC1, SERPINE2, SFPQ, SFRP1, SLC38A2, SLC3A2, SLCO3A1, SNRNP70, SON, SORBS2, SOX4, SPARCL1, SPOCK1, SRGAP3, SRGN, SRSF5, SST, STMN2, STMN4, STX16, SYP, SYT1, SYT11, SYT4, SYTL4, TAGLN, TANC2, TCF4, TENT5A, TFAP2B, TH, TLE4, TMEM181, TMEM59L, TMX4, TNRC6B, TSC22D1, TTC3, TXNIP, VCAN, VIM, VPS13C, WSB1, ZBTB20, ZDBF2, ZFP36L2, ZKSCAN1, ZNF292, ZNF704

Column: mmc6.xlsx-A7743_Partition_1_GAM-gene_short_name; mmc6.xlsx-A7743_Partition_1_GAM-gene_id
Genes (670): A1BG, ACTG1, ADAM17, ADRM1, AHSA1, AKIRIN1, ALYREF, AMPD2, ANKRD10, AP2S1, APP, ARC, ARF1, ARF4, ARF5, ARGLU1, ARHGAP36, ARHGDIA, ARHGEF35, ARL16, ARL4C, ARL4D, ARL6IP6, ATAD1, ATF3, ATP1B1, ATP5F1C, ATP5F1E, ATP5MC1, ATP5MC2, ATP5MC3, ATP5ME, ATP5MG, ATP5MK, ATP5PF, ATP6AP2, ATP6V0B, ATP6V1F, B3GNT2, BBC3, BCAS2, BEX2, BEX3, BEX4, BLOC1S2, BNIP3, BRI3, BSG, BTF3, BTF3L4, BUD31, BZW1, C11orf96, C16orf95, C18orf32, C19orf53, C1D, C1QBP, C1orf52, C1orf56, C8orf33, CACYBP, CALB1, CALR, CALY, CAPZA2, CARTPT, CCNB1IP1, CCNL1, CCT3, CCT4, CCT8, CD24, CD55, CD63, CD81, CD9, CDC42, CDC50A, CDKN1A, CDKN1C, CEBPB, CENPV, CFAP20, CGA, CHCHD5, CHGA, CHGB, CHMP5, CHORDC1, CIAO2B, CIRBP, CLDND1, CLK1, CLTA, CLU, CMKLR2, CMTM6, CNN3, CNTFR, CNTN1, COMMD6, COPS9, COX17, COX4I1, COX5B, COX6A1, COX6B1, COX6C, COX7A2, COX7A2L, COX7B, COX7C, COX8A, COXFA4, COXFA4L2, CPE, CPLX3, CPNE1, CPXM1, CREB5, CREBRF, CRH, CSKMT, CTHRC1, CTNNB1, CTU1, CUTA, CYB561, CYB5A, CYGB, CYRIB, DAD1, DBH, DBI, DCAF13, DDC, DDIT3, DDIT4, DDOST, DDX21, DEGS1, DGKB, DGUOK, DKK1, DLC1, DLK1, DMRTA1, DNAJA1, DNAJA2, DNAJB1, DNAJB6, DNAJB9, DNER, DPM3, DSTN, DUSP1, DUSP10, DYNLRB1, EBNA1BP2, ECEL1, EEF1A2, EEF1B2, EEF1D, EEF1E1, EGR1, EIF1, EIF2A, EIF3E, EIF3G, EIF3H, EIF3I, EIF3K, EIF3M, EIF4A1, EIF4A3, EIF4EBP1, EIF5A, EIF6, ELOB, ELOC, ELP5, EMC10, EMC7, ENO1, ENY2, EPCAM, ERBB4, ERH, FABP3, FAM13A, FAM162A, FAM174A, FGF14, FIS1, FKBP4, FOS, FOSB, FTL, GABARAPL2, GABRG1, GADD45A, GADD45G, GADD45GIP1, GAL, GATA3, GDF15, GEM, GHITM, GID8, GLUL, GNAI3, GNAS, GNG5, GOLIM4, GPR155, GPX4, GRIA2, GSTM3, GSTP1, GTF2H5, GTF3A, GUK1, H2AC6, HAMP, HAND1, HAT1, HERPUD1, HEY1, HINT1, HK2, HM13, HMGCS1, HNRNPF, HNRNPH1, HRK, HSBP1, HSF2, HSP90AA1, HSP90AB1, HSP90B1, HSPA1A, HSPA1B, HSPA6, HSPB1, HSPD1, HSPE1, HSPH1, IAH1, IDI1, IDS, IER2, IER3, IFNGR1, IFRD1, IGFBP2, IL17B, IMP4, ITM2B, ITM2C, JMJD6, JUN, JUNB, JUND, KCND3, KCNIP4, KCNJ6, KCNQ2, KDELR1, KLF10, KLF6, KRT10, KRT17, KRT19, KRTCAP2, LAPTM4A, LAPTM4B, LDHA, LDLR, LMNA, LNPK, LRRC75A, LSM12, LSM7, LTAP1, MAGOH, MAK16, MANF, MAP1LC3A, MAP1LC3B, MAP2K3, MAP3K13, MBNL2, MDH2, MDK, MDM4, MEAF6, MED23, MEIS2, METRN, METRNL, MFAP4, MGST3, MICOS13, MIF, MLF1, MOB4, MROH8, MRPL12, MRPL14, MRPL18, MRPL33, MRPS21, MRPS23, MRPS26, MRPS34, MSI2, MSMO1, MT-ND4L, MTCH1, MTLN, MTX2, MUC12, MXRA7, MYADM, MYCN, MYDGF, MYL12B, MYL6B, MZT2A, N4BP2L2, NAMPT, NCBP2AS2, NDFIP1, NDRG1, NDUFA1, NDUFA11, NDUFA13, NDUFA3, NDUFAB1, NDUFAF8, NDUFB11, NDUFB2, NDUFB4, NDUFB5, NDUFB8, NDUFB9, NDUFC2, NDUFS2, NDUFS5, NEFM, NELFCD, NENF, NEU1, NICOL1, NIFK, NIP7, NLRP1, NME1, NME2, NME3, NME7, NNAT, NOL7, NOP16, NPM1, NPW, NPY, NR2F1, NR4A1, NSA2, NT5C, NUCLEOLIN, NUTF2, NXT1, OAZ1, ODC1, OLA1, ORMDL1, OST4, OSTC, P4HTM, PABPC1, PAGE2, PAGE5, PAIP2, PAK1IP1, PCBD1, PCBP2, PCMT1, PCOLCE, PCSK1N, PDIA6, PDLIM2, PEG10, PEG3, PENK, PET100, PFDN2, PFDN4, PFDN5, PFN1, PGK1, PGRMC1, PHB1, PIH1D1, PKIB, PLD3, PMEPA1, PMP22, PNKP, PNOC, POLR1D, POLR2I, POLR2K, POMP, PPA1, PPDPF, PPIB, PPP1CB, PPP1R15A, PPP4C, PRDX1, PRDX2, PRDX4, PRDX5, PRDX6, PRELID1, PRELID3B, PRMT1, PRP4K, PRPF31, PRPH, PRSS3, PSENEN, PSMB1, PSMB2, PSMB6, PSMC4, PSMD12, PSMD14, PSMD8, PTBP2, PTGES3, PTPRN, PTRH2, PTS, RABAC1, RABGGTB, RAC3, RAMP1, RBIS, RBM3, RBM39, RBM6, RCN2, RGS2, RGS5, RHOB, RNF11, RNF19A, RNF7, RNMT, RNPS1, ROMO1, RPAIN, RPF2, RPL10, RPL11, RPL12, RPL14, RPL17, RPL18, RPL18A, RPL19, RPL22L1, RPL24, RPL26, RPL27, RPL28, RPL30, RPL32, RPL34, RPL36, RPL36A, RPL36AL, RPL37, RPL38, RPL39, RPL41, RPL5, RPL8, RPS10, RPS12, RPS13, RPS15A, RPS18, RPS19, RPS21, RPS25, RPS26, RPS27, RPS27A, RPS28, RPS3, RPS4X, RPS4Y1, RPS5, RPS7, RPS8, RRAD, RRP15, RSL1D1, RSL24D1, S100A10, S100A6, SAP18, SAR1A, SARAF, SAT2, SBDS, SCAND1, SCG2, SDCBP, SDF2, SEC11A, SEC11C, SEC61G, SELENOH, SELENOK, SELENOS, SELENOT, SELENOW, SEM1, SERBP1, SERINC1, SEZ6L2, SF3B5, SF3B6, SFT2D1, SGIP1, SLC18A1, SLC18A2, SLC25A3, SLC25A5, SLC25A6, SLC3A2, SMIM26, SMIM7, SMS, SNCA, SNRPB, SNRPB2, SNRPD1, SNRPD2, SNRPE, SNRPG, SNX3, SOBP, SOD1, SOX11, SPCS1, SPCS2, SPCS3, SPINT2, SQLE, SRP9, SRSF11, SRSF2, SRSF6, SRSF7, SRSF9, SSR2, SSR4, SST, STMN4, STMP1, STRAP, SUB1, SUMO1, SUPT4H1, SYF2, SYTL4, TAC3, TAF10, TAF1D, TAGLN2, TATDN1, TBCA, TBCB, TBPL1, TCEAL7, TCEAL9, TCP1, TERF2IP, TFB2M, TH, TIMM13, TIPARP, TKT, TLX3, TM2D1, TMA7, TMCO1, TMED2, TMED4, TMEM14A, TMEM14B, TMEM14C, TMEM176A, TMEM176B, TMEM208, TMEM230, TMEM256, TMEM258, TMEM59, TMEM59L, TMEM9, TOB1, TOMM20, TOMM5, TOMM7, TPI1, TPM2, TPM4, TRA2A, TRIM29, TRMT112, TSC22D1, TSPO, TSPYL1, TTC36, TTC9B, TUBB2A, TUFM, TUSC3, TXNDC17, TXNL4A, UBB, UBE2M, UBL5, UFC1, UFM1, UQCC2, UQCR11, UQCRB, UQCRH, UQCRQ, VAMP2, VAPA, VDAC2, VEGFA, VGF, VIM, VIP, WDR45B, WDR83OS, WFDC2, WTAP, XRN2, YBX1, YRDC, YWHAB, YWHAE, YWHAQ, ZDBF2, ZFAND2A, ZNF428, ZNF593, ZNHIT1

Column: mmc6.xlsx-A7774_Partition_1_GAM-gene_short_name; mmc6.xlsx-A7774_Partition_1_GAM-gene_id
Genes (504): ABCC8, ABI2, ACTG1, ACVR2B, ADAMTS13, ADGRB3, AHI1, AKAP12, AKAP9, ALCAM, ALK, ANK2, ANK3, ANKRD11, ANKRD12, APC2, APP, ARC, ARFGEF3, ARGLU1, ARHGAP11A, ARHGAP21, ARHGAP36, ARHGEF28, ARID1B, ARK2C, ARL6IP1, ASCL1, ASPM, ATCAY, ATP1B1, ATP2B3, ATP5F1A, ATP6V0A1, ATP6V0B, ATRX, BASP1, BCL11A, BCLAF1, BEX1, BEX3, BIRC5, BMP7, BNC2, BPTF, BRD3, C11orf96, C1QL1, CACNA2D1, CACNG8, CADM1, CADM2, CADPS, CALD1, CALM2, CALU, CAMK2N1, CAMSAP1, CAMTA1, CANX, CBX1, CBX3, CBX5, CCDC68, CCDC88A, CCNB1, CCND1, CCNI, CD24, CD81, CDC50A, CDK6, CDKN1C, CELF1, CELF4, CENPF, CEP15, CEP170, CFL1, CHCHD2, CHD5, CHD9, CHGA, CHGB, CHRM3, CHRNA3, CIRBP, CKB, CKS1B, CLASP2, CLU, CNNM1, CNOT7, CNTN1, CNTNAP2, CNTNAP4, COX6A1, COXFA4, CPE, CREB5, CRIP2, CST3, CTNND1, CXADR, CXXC5, DAAM1, DACH1, DBH, DCAF7, DCX, DDR2, DDX17, DEK, DGKH, DHX57, DICER1, DLC1, DLK1, DPP6, DPYSL2, DPYSL3, DSG2, DST, DUSP4, DUSP6, DUT, DYNC1H1, DYNC1I2, DYNC1LI2, EEF1A2, EEF2, EFNB3, EID1, EIF1AY, ELAVL2, ELAVL3, ELAVL4, EMC10, EML5, ENAH, EPB41L3, FADS1, FAM162B, FAM89A, FBXO17, FEV, FGF14, FJX1, FNBP1L, FNIP2, FOXO3, FSIP1, FTL, FYN, FZD3, GABRA3, GABRB3, GAL, GAP43, GAPDH, GATA2, GATA3, GDAP1, GLCCI1, GLIS3, GNAS, GOLGA4, GOLGB1, GOLM1, GPR22, GPSM2, GREM1, GRIA2, GRK3, GSK3B, GSTA4, GSTP1, GTF2I, H1-0, H1-10, H1-5, H2AZ1, H3-3A, H3-3B, H4C3, HACD3, HAND2, HBB, HELLS, HLA-DPB1, HLA-DRA, HMGB1, HMGB2, HMGN1, HMGN2, HMX1, HNRNPA1, HNRNPA2B1, HNRNPA3, HNRNPAB, HNRNPDL, HRH1, HRK, HSBP1, HSD17B12, HSP90B1, HSPB1, ICA1, IGF2BP1, IGFBP5, IGSF9, INA, INSM1, INSM2, INSR, ISL1, JPT1, KCNH5, KCNK3, KCNK4, KHDRBS1, KHDRBS3, KIAA1549, KIDINS220, KIF1A, KIF1B, KIF20B, KIF21A, KIF3A, KIF5C, KLF7, KLHL13, KMT2E, KMT5B, KPNB1, KRT19, LRRC4B, LRRN3, LST1, LUC7L3, LY6H, MAGI2, MAOA, MAP1B, MAP2, MAP6, MAP7, MAPT, MARCHF6, MARCKS, MARCKSL1, MBNL2, MCRIP1, MDK, MEIS2, MEX3A, MGAT4C, MKI67, MLLT11, MROH8, MT-ATP6, MT-ATP8, MT-CO1, MT-CO2, MT-CO3, MT-CYB, MT-ND1, MT-ND2, MT-ND3, MT-ND4, MT-ND4L, MT-ND5, MT-ND6, MT1E, MTDH, MTMR9, MZT2B, N4BP2L2, NBEA, NCAM1, NCOA7, NDN, NEFL, NEFM, NELFCD, NELL1, NFIB, NME1, NPY, NR2F1, NRCAM, NRDE2, NREP, NRP1, NRP2, NSD2, NSD3, NSG1, NSG2, NT5DC2, NUCKS1, NUDT3, NUF2, NUP62, NUSAP1, OGA, OLFM3, ONECUT2, PAFAH1B3, PAGE2, PAGE5, PBK, PCDH17, PCDH9, PCDHGA9, PCLO, PCM1, PCOLCE, PCSK1N, PDLIM3, PEBP1, PEG10, PEG3, PENK, PFN2, PHIP, PHOX2A, PHOX2B, PHPT1, PIK3R1, PKHD1, PKIA, PKIB, PLCB1, PLCB4, PLCG2, PLEKHG4B, PNISR, PNKP, PPIA, PPP1R2C, PRDX2, PRKAA2, PRKAR2B, PRKDC, PRMT1, PROX1, PRPH, PRSS12, PSIP1, PSMB5, PTMA, PTMS, PTN, PTOV1, PTPN5, PTPRG, QDPR, RAC1, RAD21, RAMP1, RANBP1, RBFOX1, RBFOX2, RBM25, RBMS3, RBP1, RGMB, RGS17, RGS4, RGS5, RHOBTB3, RIMBP2, RND3, ROBO2, RPL8, RPS4Y1, RPS8, RSF1, RSPO4, RTN1, RTN3, RTN4, SARAF, SCG2, SCG5, SCN3B, SCN5A, SCN9A, SEC63, SEMA3C, SEPTIN7, SERPINA5, SERPINE2, SET, SFRP1, SH3BGRL, SH3GL3, SHISA9, SIX3, SLC25A27, SLC4A8, SLC8A1, SLCO3A1, SLIT3, SMAD5, SMC2, SMC3, SORBS2, SOX11, SOX4, SOX9, SP110, SPAG9, SPOCK1, SQLE, SRGAP1, SRGAP3, SRP14, STMN1, STMN2, STMN4, SUGP2, SUMO2, SYP, SYT1, SYT11, SYT14, SYT16, SYT4, SYT5, SYT6, TANC2, TBCB, TCAF1, TCEAL6, TCEAL7, TCF4, TEAD1, TENM2, TENM3, TFAP2B, THSD7A, TLE4, TLN2, TMEM132A, TMEM176A, TMEM176B, TMEM97, TMOD1, TMX4, TNRC6B, TOMM20, TOP2A, TP53BP1, TPI1, TPM1, TPX2, TSC22D1, TSHZ2, TTC3, TTC9B, TTL, TTLL7, TUBA1A, TUBA1B, TUBB, TUBB2A, TUBB2B, TULP4, TUSC3, TWIST1, TYMS, UBE2C, UBE3A, UCHL1, UQCRH, USP22, VAMP2, VGF, VIP, WFDC2, XRCC5, YBX1, YIPF4, YWHAE, YWHAG, YWHAH, YWHAQ, ZBTB20, ZDBF2, ZEB2, ZFHX3, ZKSCAN1, ZNF207, ZNF292, ZNF37A, ZNF428, ZNF462, ZNF493, ZNF536, ZNF652, ZNF704, ZNF804A

Column: mmc6.xlsx-A7781_Partition_1_GAM-gene_short_name; mmc6.xlsx-A7781_Partition_1_GAM-gene_id
Genes (150): AASDHPPT, ACVR2B, ADAMTS1, ADGRG6, APP, ARL3, ARL6IP1, ASCL1, ASPM, ATF5, ATP1B1, B4GALT5, BIRC5, BMP7, C1QL1, CADM1, CALM2, CCNB1, CD24, CENPF, CHGA, CHRNA3, CHRNB4, CKAP2, CNTNAP2, CPT1C, CYB561, DBH, DKK1, DLK1, DNAH10, DSP, ECT2, EID1, EIF3K, EMC10, ENAH, FAM43A, FAM89A, FBXO46, FERMT2, FGFR1, FRAS1, GABRG2, GALNT16, GAP43, GLG1, GPR22, GRIA2, GTF2I, GTSE1, H4C3, HACD3, HAND1, HAND2, HMGB1, HMGN1, HMGN2, HMMR, HNRNPR, HOXA7, HOXC9, HRK, HSD17B12, HSP90B1, INSM2, ISL1, KCNJ6, KCNQ2, KIF3A, KIF5B, KPNA2, KRABD1, LRRC4B, MAD2L1, MAGEA3, MAP1B, MAP6, MARCHF1, MARCHF8, MARCKS, MDK, MEIS2, MKI67, MT-ATP6, MT-CO1, MT-CO3, MT-CYB, MT-ND1, NCAM1, NOSIP, NRP1, NUCKS1, NUSAP1, ONECUT2, PBK, PCNX4, PENK, PHOX2A, PIH1D1, PLK1, PRMT1, PRPF31, PTOV1, PTPRG, PTTG1, PTTG1IP, QDPR, RCN2, RGS4, RGS5, RPL13A, RPN2, RPS11, RUFY3, SCAF1, SCG2, SCG3, SCN3B, SERPINE2, SET, SFPQ, SFRP1, SLC2A10, SMC4, SMOC2, SNRNP70, SUOX, TCF4, TFAP2B, TMEM106A, TMX4, TNPO1, TOP2A, TP53BP1, TPM1, TPX2, TRIM29, TRPM4, TRPV3, TSEN34, TULP4, UBE2C, UBE2S, UBE2T, WIZ, XPO1, ZBTB20, ZNF556, ZNF704

Column: mmc6.xlsx-A7825_Partition_1_GAM-gene_short_name; mmc6.xlsx-A7825_Partition_1_GAM-gene_id
Genes (25): ACTG1, C3orf62, DIMT1, ERCC6, FTH1, GAPDH, H3-3B, JPT1, JUN, MDK, MT-CO1, MT-ND2, NPY, PPDPF, RCE1, RHOB, RPL10, RPS19, RPS3, RPS5, SOX4, TMSB4X, TSC22D1, TUBA1A, TUBA1B
